Gene lists read by software from the paper's tables and supplementary files (Rummagene). Names were converted to human gene symbols, whatever the organism studied; row order is not kept.

Genes (16): ATP5PF CD80 ENPP3 F10 F11 F12 F2 F3 F5 F7 F8 F9 NDUFA2 NDUFA5 NDUFA6 PLEKHM1
Column: 12889_2021_Article_12372.nxml--Topic
Caption: In Table **3**  Mapping of topics onto COM-B frameworkPhysicalF1F2F3F4F5F6F7F8F9F10F11F12F13F14B1B2B3B4B5B6B7B8B9B10B11B12B13B14

Paper: PMC8734128
